Source: Rummagene, which extracts columns of genes from supplementary tables. Genes are given as human symbols even where the study used another organism, and not in the table's order.

Genes (21): XIAP, KCNH2, NCOA2, AKR1B1, RB1, PLAT, NFATC1, BAX, HSP90AA1, AKT1, NOS3, CYCS, FOS, TGFB1, CDK4, MMP2, PLAU, RELA, MAPK8, CDKN1A, HSPA5
Column: ijgm-17-2557.nxml-Table_2-Gene_Name

Paper: PMC11162222
